Paper: PMC11032409
Gene lists read by software from the paper's tables and supplementary files (Rummagene). Names were converted to human gene symbols, whatever the organism studied; row order is not kept.

Column: 41420_2024_Article_1954.nxml-Table_1-Gene_ID; 41420_2024_Article_1954.nxml-Table_1-HGNC_ID; 41420_2024_1954_MOESM1_ESM.xlsx-Supplementary_Table_1-Unnamed_1; 41420_2024_1954_MOESM1_ESM.xlsx-Supplementary_Table_1-Unnamed_8
Genes (48): IFI6 KIF26A GSDMC MX1 SPATA18 DOCK5 PIM1 SESN3 ZNF395 FGF5 KCNMA1 IRF2BPL TFPI2 IFIT1 TMEM200A MAMDC2 ZFY SLC30A3 NLGN4Y ABCA6 TGFB2 DUSP8 LMNB1 ADAM19 KIF15 GALNT12 KRT15 THBD ANGPTL4 GREB1L SEMA7A RELN CAND2 PTPRS MGMT IRF7 DDX3Y OAS1 ACSM3 PLCL1 KIF22 NGEF EPHA5 ITGB8 FAS FERMT1 TMEM217 FANCD2

Column: 41420_2024_Article_1954.nxml-Table_2-Gene_ID; 41420_2024_Article_1954.nxml-Table_2-HGNC_ID; 41420_2024_1954_MOESM2_ESM.xlsx-Supplementary_Table_2-Unnamed_1; 41420_2024_1954_MOESM2_ESM.xlsx-Supplementary_Table_2-Unnamed_8
Genes (49): TMEM200A SEMA7A GREB1L TRPV2 PIM1 RELN PPP2R2C DOCK5 CDCP1 PLAT INPP5F ANGPTL4 GAL3ST4 THBD FERMT1 FSTL3 TENM3 ITGB8 GALNT12 TGFB2 FAS DDX3Y PTPN22 KIF26A POLR3G LTBP1 PLCL1 BDH1 TROAP DNAH8 KRT15 SDC1 TFPI2 DUSP8 PTPRS ADAM19 KIF24 IRF2BPL MGMT FANCD2 GSDMC FGF5 SESN3 EPHA5 LYVE1 ACSM3 CAND2 ZFY MAMDC2

Column: 41420_2024_Article_1954.nxml-Table_3-Set_A
Genes (31): SESN3 SEMA7A MGMT ZFY TGFB2 GSDMC DDX3Y DOCK5 FAS TMEM200A PLCL1 MAMDC2 ACSM3 KIF26A THBD TFPI2 GREB1L CAND2 GALNT12 PIM1 FGF5 ADAM19 IRF2BPL KRT15 ANGPTL4 DUSP8 ITGB8 PTPRS FERMT1 RELN EPHA5

Column: 41420_2024_Article_1954.nxml-Table_3-Set_B
Genes (16): KIF22 MX1 IFIT1 NGEF LMNB1 NLGN4Y SLC30A3 OAS1 SPATA18 ABCA6 TMEM217 IRF7 KCNMA1 KIF15 ZNF395 IFI6

Column: 41420_2024_Article_1954.nxml-Table_3-Set_C
Genes (17): POLR3G TROAP LYVE1 GAL3ST4 DNAH8 BDH1 FSTL3 LTBP1 PPP2R2C CDCP1 PTPN22 TRPV2 SDC1 INPP5F PLAT KIF24 TENM3
